Gene lists read by software from the paper's tables and supplementary files (Rummagene). Names were converted to human gene symbols, whatever the organism studied; row order is not kept.

Genes (6): EOMES, GAPDH, CXCR6, CD69, RPL13A, B2M
Column: HEP4-4-409-s005.docx-1-Target
Caption: expressed CD56; these were further separated into CD56bright and CD56dim NK cells (Supporting Fig. **S1**)  Click here for additional data file

Paper: PMC7049682
